Gene lists read by software from the paper's tables and supplementary files (Rummagene). Names were converted to human gene symbols, whatever the organism studied; row order is not kept.

Genes (1111): ANOS1, PROM2, CXCR1, MYD88, PABPC1L, FAM111B, GLRX5, TFRC, CDC42EP2, GRHL2, GALNT12, TRAPPC10, DDO, KHNYN, MAT2B, EPCAM, CD53, SDS, ABHD17C, PDK4, VIPR2, NUPR1, SLC13A4, ANK3, LAMP3, NDRG4, GALNT15, MSLN, LMTK2, IRF1, VWA7, LAD1, RGS1, GABARAPL1, TYK2, GLIS3, NMI, SLC5A1, PPM1D, DBX2, PLA2G4A, FAS, HNF1A, CCDC149, LSR, HTR2B, PHF11, TRIM25, NIBAN1, EPHX1, CDCP1, C1R, SLC46A3, ELF1, ASGR1, STARD5, MET, AQP9, GPLD1, VANGL1, BCAS3, ITPRID2, FAM174B, CASP7, SC5D, SELENBP1, CNP, KIF13B, ENTREP1, AHSG, PARN, IFIT5, SV2B, IL1R2, ZFP36, NT5C3A, CCN6, UBASH3B, ITGB8, GCM1, RNF186, MTCL3, ACADS, POLD3, TMEM200C, IL22RA1, MYH14, CLIP4, SLC39A2, PPL, FGR, INSIG1, FOXP2, CALCOCO2, TRPM6, DUSP14, KCNE4, TIPARP, WSCD2, XPR1, UBALD2, CCDC159, PTTG1IP, SCIMP, MOB3B, FAM221A, RNF19B, ARHGAP17, ABHD2, NGEF, SP110, SCARA5, ISG15, IGSF5, PNPT1, ATP8B4, MTARC2, TAGAP, SFMBT2, TGFA, SEMA3G, WARS1, CIITA, SLC12A3, TRIM56, IL6ST, TRAFD1, OSM, CMTM4, TNFSF15, PAFAH2, SLC25A33, CACNG4, ANGPTL8, IP6K2, FASN, PROB1, SH3GL2, CRHBP, SBDS, RTN1, TMTC1, HOOK1, MX1, CHMP5, HAL, SHISA5, SLC15A3, MEGF9, KIF1B, TIMP2, SLC25A30, TTC29, GRB7, CCL26, SGCZ, PIK3C2G, PRM3, XAF1, DOCK5, PNMT, HDHD3, ZNFX1, CAPG, MYH7B, CEP295NL, ALPK2, EFHD1, STC2, PTGS1, RNF152, PLAC8, PALM3, SORL1, RSBN1, EPAS1, TM6SF2, SLC16A1, GADD45B, SLC5A6, ALDH4A1, KCNIP3, SCLY, KRT14, MANBA, PSMF1, ACP3, LGALS3BP, TPK1, SLC7A1, KIAA1217, XRN2, CMKLR1, CLCA2, LRRC28, FAM167A, TMEM125, SGPP2, LYSMD2, CDH1, CXCR2, PNPLA2, RPH3AL, BCL2A1, TEAD4, ZNF750, FOXS1, ACSS1, TAF3, AASS, CUX1, SPP1, EFNA3, CCDC125, CASP3, TBC1D9, STAT1, TJP2, GTF2E1, CATSPER4, ATXN3, MTF1, SDSL, PIK3R3, FAM13A, NAMPT, TAF4B, HCRTR1, RFC2, SMURF1, SLC16A11, SERHL2, PEBP4, RGMA, FLNB, EHD4, FBXO33, TAFA3, CRYL1, KIAA0319L, BTBD16, ENTHD1, PIR, CFLAR, SULF2, SLC35F4, CDHR5, NPTX2, NAALADL2, NPC1, UNC13B, THBS4, ZNF608, FUT4, PCK1, STK4, MGST3, LURAP1L, ERBB2, HEXB, APOBR, IDH2, IRF6, BDH1, TRIM38, IL31RA, CLUH, ERAP1, C2, LRATD2, S100G, LEAP2, ETV2, PIK3C2A, BTC, GCHFR, SLC25A48, BCL2L15, CCDC6, NDUFAF5, EID2, ANXA10, NUAK2, GMPR, ZNF274, C5AR2, SPRY2, MSMO1, AMOTL2, CEBPB, PPM1L, PODN, KRTCAP3, NEDD4L, SLC12A1, IFIT3, MOCS1, MAFK, DUSP4, USP43, ANGPTL4, ERLN, AGXT, CD22, TMCC3, MFSD6, ABLIM3, ECI2, SLC18A2, SLC5A9, BLVRB, SCN9A, MAFB, SLC22A4, GLUL, KLF4, RHBG, CBLC, STYK1, PAQR5, NOSTRIN, TMEM116, CFB, RNF39, SLC37A2, BST1, SKA3, PFKFB4, KDF1, EIF2AK2, RCAN1, ARMC12, USP25, RALBP1, ATP2B2, PPFIBP2, ADAR, MAGIX, RNF128, FRMD4A, BCAT1, SUSD6, IL1RN, PLEKHG6, FAM107A, GIPC2, FAM110A, FOXP4, PARP12, PLIN2, NFIL3, BSN, ARL4D, CDYL2, TBC1D2, SLC16A4, PRDM8, MESP2, DHX58, PLEKHA7, ROGDI, MAL2, AIF1, SP5, DHRS3, PPIF, ARHGEF28, TLCD1, PGK1, HKDC1, PIP5K1B, FLRT3, SCNN1B, EMB, ARPC1B, CTDSPL, ACOT8, CREM, ARHGEF38, UBA7, GINS3, CGAS, FGF5, CSDC2, CSRNP1, NPNT, SNAPC1, F11R, SPATA9, MEDAG, EXOC3L4, CIB1, CNKSR1, ETS2, GPRIN1, CWF19L2, EPSTI1, IRF7, CHEK2, FHIP1A, TOGARAM2, SLC35F3, PSD4, DDX52, TNFAIP2, IL27, TMEM106A, DYSF, PDCD1LG2, IER5, PPP1R3G, HOXB5, TNFSF13B, SUSD1, TLR5, MX2, TMEM158, KCTD19, LIPH, INHBB, TCEA3, QPRT, MVD, EZR, EREG, AQP7, PNPLA1, DENND2D, IL15RA, SLC7A2, DIRAS3, AMDHD1, DCSTAMP, TTLL1, PCK2, GDPD2, RASD1, AGXT2, GCNT1, TTR, FGF9, KIF1A, KLF5, RIMKLB, CLIC5, GGCT, IFI35, LXN, ZNF696, GPR87, SLC28A1, TTC39B, GRM4, KERA, USP54, DYRK3, SAMD9, PTPRR, MYO1D, SOCS1, LRATD1, BICDL1, FBXO40, TGM2, CYSTM1, PLAAT1, SYNRG, MEI4, MPZL3, BMP6, INSYN2A, TNK1, TIFA, FIBIN, IRF3, PUM3, ALS2CL, CPT1A, RBM20, ACMSD, BST2, LRP10, CDKN2AIP, PIBF1, HFE, TMEM205, CD40, SLC5A11, LAYN, LARS2, ISG20, HNF1B, CXCL10, MYO1E, MLKL, FOLR1, CCDC82, PIWIL4, CA6, COL28A1, ROS1, CMPK2, SACK1A, MAP2, PLEKHG3, CDC50B, SLC2A1, FBXL22, GDPGP1, FOXQ1, ENO2, GPT2, PLB1, ARHGEF5, SLC45A3, HMGCR, FUNDC1, ARHGEF16, TMEM100, SERPINA11, SLC26A7, PLEKHA1, CCNB3, CASP8, PSMB8, ABCB10, SERINC2, PRRG4, SACK1G, ABCC5, WFDC1, FAM234B, RDH11, UCK2, OC90, AIFM1, ACP5, UBC, GPR150, OLFM3, ROBO3, OCLN, CLDN3, QSOX1, HAVCR2, WDR49, FKBP5, SNAP91, CLEC6A, PAX8, TMEM92, INTS9, S100A11, PLEKHG7, IL6R, RBKS, NEFM, PITPNM1, CST6, PRICKLE3, CDH12, RASSF1, CD207, TCF15, PSMB9, PARP14, TREX1, RICTOR, NUGGC, GANC, PTPN22, TMEM45B, HERC5, CCL5, FOXA2, RHBDL2, PTPRJ, JUN, STOX2, GALNT6, NFE2L3, SLC26A1, PSMA2, STK17A, CCL21, RUNDC1, CRB3, DAXX, RAB25, METTL18, FAM81A, STXBP3, BCL6, EBP, GPR31, ZCCHC2, UAP1, TSPAN33, SFXN1, NRL, RIMS2, UNC93A, S100B, SLC25A28, LBP, TRAF1, RHOBTB2, STRC, FADS2, CFAP221, OVOL2, THEM6, TNFSF10, TC2N, ALAS1, ATP6V0A2, ZBTB16, SLC35D3, GRK7, RIMKLA, MYCBP2, SSTR1, MYZAP, KIAA1549L, C5, TSTD1, COL9A3, MEP1B, FDPS, TAP1, OXSR1, CLDN2, SBNO2, XIAP, KCNQ4, DBI, RPP25, P2RX1, CMTR2, CDSN, FGD4, FXYD4, CASZ1, LYN, NLRX1, FADS6, RFX6, SLC25A27, ABHD1, TM4SF1, PRSS8, PPP1R15A, ENPP4, CROT, CTSZ, IFNE, MKRN2OS, MTARC1, FUCA2, MERTK, TRIM26, DHCR24, RGMB, ANKRD66, RNF114, IFIH1, PLCXD2, MCL1, SH2D4A, TSPAN1, CLEC4F, AQP8, FOS, CDH16, PKP2, SERTAD1, RUFY4, TMC4, PLN, INHBA, VAV1, ALOX12, MYO5B, GZMA, NECTIN2, TRIB3, NHERF4, PARP10, ARID5A, APRT, CERS6, ATP10A, SLC52A3, PSEN1, CADM1, SH2D3A, MS4A8, TSPAN13, SYNJ2, APOBEC1, DACT2, KIF5C, PRRG1, SMTN, CTSO, GHSR, RAB20, LGI2, DUSP1, CTH, MEP1A, GBX2, TFEC, SOWAHB, RAB3B, HES4, CAMKMT, CHDH, SDC4, SLFN11, TDO2, TUFT1, HERC6, TRIP10, RSPO1, ADAMTS3, PTDSS1, FABP3, CGN, MOK, AQP11, SEMA4B, DNASE1L3, RUBCN, THEM4, PRIMPOL, LSP1, FOXO1, NDRG1, CTPS1, ENPP1, STOML1, PER2, FAM178B, JADE2, PPA1, SLC68A1, CEP89, RALGPS2, CLYBL, PML, STYXL1, DEGS1, GM2A, PLLP, BICDL2, ARID5B, RNF34, FZD5, EHHADH, PRRG3, GLI4, ATP6V0D2, CLDN4, MTUS1, PLCH1, WDR17, RASD2, ATP2C2, SDK1, IFI44, ZBP1, HS3ST1, RTP4, MVP, EFNA1, STK17B, STX11, NDRG2, ADRA2A, KLF9, P2RY6, NOXA1, ATL3, CLDN7, MNMIP1, MASP1, DDIT4, CCDC158, SCPEP1, CLIC1, UBE2L6, DUSP2, TRPM1, IL15, PMAIP1, STAP1, LIN7A, RAB17, POF1B, ERBB3, ASL, RFFL, ACSM1, SLFN12, NLRC5, BDNF, TCHH, PLEKHA4, SLC9A2, ELF3, SELE, LNPEP, PAPSS2, AGTRAP, CD9, IFI6, CACNG1, SCIN, NET1, TRPV6, BMPR1B, INPP5J, SLC3A1, SOCS6, HAO1, ADRA2B, LOXL4, FOSL2, PDP2, TMEM184A, GPATCH11, NGFR, TTLL6, B3GNT6, SERTAD4, MAMDC2, LY6E, KLF6, PRIMA1, HOOK2, MRS2, BHLHE41, IDO1, MORC3, SLC23A1, CMTR1, TDRD9, ATP12A, CXCL11, NEU1, PRELID1, MARVELD2, SLC24A4, STAT2, OGFR, CITED2, CRYAB, SLC36A2, KRT80, ADORA2B, NIBAN2, GDA, SUSD4, ELF4, HOXA1, DRAM1, RAP1GAP, MC4R, ATP9A, CCR7, PARP3, JDP2, ATAD1, LAIR1, BAIAP2, DUSP15, FRAT2, WWC1, SLC27A6, PYROXD2, DKK1, SPINK7, FCN1, GCA, GUSB, MB21D2, PPP1R9A, CHMP4C, EPB41, CTSV, TXNIP, RIPK3, PISD, S100A13, ZNRF2, RGS2, UMAD1, SGK1, CCKBR, TMEM140, LRRC1, HECW1, CD274, DCK, ZC3HAV1, ASGR2, OSMR, TRIOBP, MARVELD3, BATF2, DTX3L, SNCA, IVNS1ABP, HOPX, TMEM268, CCL19, CDC40, TOR3A, EPHA1, FRY, IFIT2, CNTN4, NHSL1, DMD, GAREM1, TRPM3, AMACR, FAM76A, MRPL32, PAQR9, PGD, TMEM40, GLRX, RAB29, TIMD4, RIGI, TCIRG1, HSPA6, NPDC1, ATP13A4, ITGA3, ABCA3, SLC4A10, CEBPD, TNFAIP8, UNC13C, UPB1, IRF9, SLC35C1, PSTPIP1, RORC, MAFF, TAP2, CXCL9, HIP1R, TSGA10IP, SIX1, FMN1, LAG3, MFGE8, ARMCX4, CRIM1, SQOR, CLEC4G, SLC2A12, TENT5C, GRN, RNF213, GATM, WNT7B, CD7, PUS1, SLC60A1, SHROOM3, ACER1, COBL, CHST2, GJB2, AGRN, PVR, MAD2L2, KIAA0408, ITGB6, MBTD1, SPINT1, TMBIM1, BEGAIN, SPATS2L, PIM3, COQ7, DRAP1, SLC25A38, ABCC3, HMOX2, ILDR2, AKAP7, RNASEL, LIFR, OSGIN1, IKBKE, UGCG, DHRS12, MROH5, SLC27A2, ZBTB10, KIF12, RBM43, FGF10, GCLC, TRIM21, CLDN1, TRAK2, NHS, MTUS2, NR1D1, EIF4EBP1, GAA, PATJ, TNIP3, CUX2, RSAD2, ZFYVE27, SLC9B2, CMTM7, SOAT1, UTP18, CBLN3, TMEM106C, BACE2, HIGD1A, SP140, RBMX2, RASGEF1A, BCL2L14, DGKD, TTF2, TRANK1, NECTIN1, RAB24, SLC22A13, GINS2, AGR2, LY6H, SLAMF7, SLC44A4, ACVR1B, CCND3, IL18BP, EVA1C, HIF1A, MFHAS1, SOX17, LRRC30, IFI44L, CTBS, BMX, HAND1, CHGA, SLC30A2, TOX2, TACSTD2, LGALS4, PARD6B, GGT1, SLC28A2, CDS1, TENT5B, IL20RA, BFAR, TJP3, DHCR7, RASEF, TPRG1, DCDC2, TINAGL1, BNIP3, AK5, KCNK5, MST1R, SPTBN2, HOGA1, MROH7, SLC38A2, PGAM2, SYNE2, SLC15A1, PTX3, BMPER, CLN3, MPZL1, STRADB, NABP1, SLCO2A1, IRS2, HSH2D, SBSN, FAABTP, RPS6KA3, IGF2BP2, B3GALNT1, PARP9, CXADR, CA4, CRY1, NMNAT3, LIMK2, SNTG1, TDRD7, SEMA6A, VCPIP1
Column: 40104_2025_1318_MOESM2_ESM.xlsx-S30-Unnamed_10

Genes (1197): CELF4, SPTBN4, SPTBN5, GRIK4, PTGER4, KCNQ3, DIO2, ADGRB2, ATP6V1G2, P2RY1, DRC1, ANGPTL2, GPNMB, LRCH2, STAC, SNCAIP, DAPK1, AFF2, SVOP, NELL2, ADGRA2, CYGB, ECE2, SPEF2, VNN1, UNC119, TRPV2, TRAM2, METTL9, PLCD4, OSBPL6, VILL, POP1, NFATC4, SLC40A1, TMTC4, HK3, COL8A2, CD209, SCARF2, IFT80, RASSF2, NALF1, PURG, CAB39L, ULK2, FCGRT, ZC4H2, PORCN, NES, PLCL1, PRTFDC1, ARK2C, GPR143, HACD4, ROR2, RTN2, CHST10, STK33, SLC47A1, DNAI1, GLI1, PIRT, ARHGEF19, RASSF9, ANXA2, PLPPR4, CLMP, TYRO3, FJX1, PRRX2, CROCC2, PGAP4, TNR, SERPINI1, ICMT, DLG4, USP2, SEPTIN3, MSI1, FBN3, CFAP91, TLE2, SPAG6, ANKRD13B, IGSF21, NTS, CD68, KCTD17, MAP3K19, PTCH2, GABRB1, CCDC180, CPT1C, COL23A1, PAK3, GRID1, ZFHX4, TMEM98, EPHB6, CNTFR, CAPS2, ADM5, NPR3, GPR34, NAPSA, ST6GALNAC2, SLC30A5, TMEM200A, ABCC6, WDR35, PRKAR1B, FABP7, GLT8D2, TNC, WNK4, JAKMIP2, NOL4L, PPFIA3, PLEKHG5, APLP1, ADGRL3, MMP2, MOBP, FOXRED2, ADGRB1, KLK4, SIGLEC15, RAPGEFL1, CIBAR2, ZBED8, ORAI3, TGFB1, MMP12, TMEM52, TNFRSF25, PHETA2, KIF5A, PAQR7, ALOX12B, TCN1, COL24A1, ITGA8, PIF1, ITGA11, SYT11, EEF1A2, B4GALT1, SEMA3A, EXTL2, CXXC5, CERK, SEC14L3, SALL2, ANXA6, RNFT2, SLC26A6, PLOD2, CSF2RB, NEU3, STON1, ZNF618, APLNR, SMARCD3, LRRC74B, ADGRV1, MELTF, COXFA4L2, EFHC1, AHDC1, SLC34A3, LTBP1, PRRT2, LRTM2, STRIP2, ISLR2, DEPDC1, SETD7, DST, FNDC10, MSX2, NRXN1, PLD3, CA10, MLLT11, NRIP3, DMXL2, EFCAB6, FMOD, COLEC12, FNDC4, TNFRSF13C, SLC14A1, ATG10, TMEM176B, AMHR2, KIF21B, CERS1, AK9, COL5A2, KIRREL2, PLPPR5, RGS22, TTYH2, CASS4, FAM110B, LDB2, RCOR2, DRP2, INPP4A, COL4A6, DEUP1, OLFML3, PTPDC1, MMP1, TMEM132B, COPRS, OPRL1, CD36, FBN2, LURAP1, ZFPM1, CX3CR1, KIF15, MMD, AGPAT4, FBLN1, RARB, DLGAP5, DZIP1, NDC80, FOXE3, POLR3G, MCF2, MMP17, FAM43B, ZNF703, CTNS, MMP19, RBBP8NL, NLRP1, CCDC80, BRINP3, TIGD3, COL5A3, CAPS, NRARP, DDAH1, MAP7D3, SLITRK3, VCAN, CDHR4, GABRB2, THBS1, CREG2, UNC5C, CCDC136, SGCE, LPAR4, AR, PKNOX2, FLRT1, HOXA9, SVEP1, SLC22A23, MPDZ, CRMP1, AHCYL2, DNAH2, IFT56, ZNF391, FYN, ADAMTS4, APOBEC4, CSKMT, AGTR1, FAM163A, PYGO1, SLC1A4, CCNE2, SGCB, CDH24, FAM221B, GXYLT2, CAMK2N2, KIF20A, SLC25A15, FREM3, PJA1, FCHO1, SAXO2, RWDD2A, PCDHB14, PTGFR, KLHL4, LMTK3, COL11A1, GFAP, CBS, ZNF185, BACE1, PSD2, INPP5A, APLN, COL6A1, SLC7A10, TOP2A, FRRS1L, DSE, ISLR, NRXN3, NECTIN3, TMEM252, CD8B, NFAM1, RGS20, ZNF428, SLC35B4, PARD6G, IFT27, C1QTNF6, WDR86, KAZN, FANCL, GLO1, TSPAN11, ANO10, ZBTB3, SERTM1, IGDCC3, TMEM63C, COL26A1, DPYSL4, PGR, NTN3, OLFM4, TTYH3, SGTB, FRMD1, BRSK1, COL1A2, SMARCA1, RCN1, EGFL6, POFUT4, SUFU, OLFM2, OGN, NGB, ALDH1A2, MAP1A, TFAP2C, SLC6A1, KCNA6, CXCL8, RPRM, SOBP, GAS7, TCF4, CXCR6, ST3GAL3, SPEM1, IGSF9, IGSF10, KLHL33, POGLUT2, NRP1, GPR83, TMEM237, GRIK1, REXO2, EXT1, ST6GALNAC3, WNT10A, CHRNA3, RGL3, P3H4, DCHS1, CD5L, NTM, CCND2, LMTK1, FMO2, ABI2, LDLRAD3, PLA2G15, PRR15, AXIN2, TSHZ3, PLSCR4, MTCL2, SLC44A5, TGIF2, ARHGEF6, NECAB3, PBX3, FGFRL1, SPRN, GPC1, SLC2A13, PLCD1, SV2A, GNAT1, SPOCK1, SCRG1, GPC6, TCAIM, SKP1, WNT2, NANOS1, SLITRK6, GAS2, SMTNL2, CDON, ZC3H12D, EMILIN2, PLK2, NDE1, FBXO41, FSCN1, GCNT4, MEGF10, LRRC38, MAP3K12, SYNGAP1, CENPF, NPR2, CFAP47, IGSF6, CMC2, GPRIN3, SMPX, ZNF569, SLC7A6, ANKRD24, ARHGAP33, PPP1R16B, CAND2, JPH4, ATRNL1, CDH18, PDP1, TAC3, FCER2, HGF, EFCC1, SCN5A, SLC2A10, GPR75, SDC2, TMEM119, APOC2, PROM1, GRM8, DRC11, ABCG2, GREB1, PCSK5, CERS4, LRRC4B, DYDC2, SLITRK2, ELAVL2, VANGL2, FAM171B, LDHA, GABRA1, KCNS2, IKZF4, ACADL, CHRD, ADGB, IGLON5, CDH4, ALDOC, RIMS1, F3, LUM, DAW1, CD300E, COPZ2, PIK3R2, OLFML2B, SUV39H2, ARMCX1, CCNF, EDNRA, REEP1, IGDCC4, DISP1, FBXL7, NEURL1B, SDK2, CENPE, DIP2B, ZNF467, ACRBP, TPBGL, FAM222A, CDC25B, SKIDA1, PTN, NRXN2, EPHA4, FKBP10, ADAMTS14, BPI, SEMA6C, SAMD14, DNAH10, PRKRA, FAM161A, CACNA1A, CERCAM, PKDCC, SAMD8, SDC1, ELANE, FRAS1, MAPK8IP1, CDKL4, CRTAP, C1QTNF1, NIM1K, DKKL1, BMP2, CAPN6, HR, HSPA12A, SYT9, NRK, HOXD10, LYPD5, IGF1, HOMER1, OXTR, ANO4, ROBO1, ODAD2, VMAC, ADA, TMEM121B, COL1A1, ADAMTS7, CRABP2, ATAT1, PLAG1, SCN8A, CKAP2, EFNA2, EPOR, COL6A2, SLC17A9, TRPA1, CORO2B, PECAM1, MPPED2, IGFBP7, KCNC3, IL7R, ASTN1, KGD4, CD4, MYCL, OTOF, RAD18, DAGLA, PIANP, OLFM1, NLGN2, ST8SIA4, NMT2, IL33R, EPDR1, GLIPR2, SLC4A4, NFE2L2, MAPK15, PRPS2, BUB1B, COL12A1, ARHGEF40, ATP1B2, MEX3B, KCNAB2, PRR5L, SLITRK4, CTSC, FAM216B, MDFI, ENHO, CDH26, LIX1L, DNAI4, IL2RA, LHFPL2, HSPB6, GALNT1, CCDC171, EDN3, HRC, DNM3, PRSS12, NRG2, CLIP3, MKI67, LRP3, SSUH2, BEND6, GDNF, ANGPT1, ADAM19, BCAS4, TUB, PTPRZ1, STK32C, ZNF514, GJC1, KCNH2, CC2D2A, PARPBP, BMP7, MMP24, MSH2, TULP1, DNM1, SNAP25, SHC2, GPC4, AMPH, UGGT2, SCN2B, SOX7, CACNA2D1, PGM5, CRIP3, DPEP2, GLT1D1, HS3ST3A1, AKAP14, TRERF1, PMEPA1, ABCA2, CLEC11A, TNNT1, FGD6, PIMREG, GNG8, GHR, SCUBE2, PROCR, GPCPD1, BRINP2, SCN4B, CACNA1B, DAAM2, RAB6B, PLTP, EFEMP2, CHST14, RAB9B, GPR161, CHRM2, ATP10D, GALNT17, PGF, FITM2, SYN2, TMTC2, FGFR1, SRRM3, FUT1, TPST2, EMILIN3, RGS4, C1QTNF3, SYK, ABCC8, IRF4, PLXND1, GRIK5, SEC23A, TSPAN3, PROX2, SEZ6L, EFHB, CEP85, FGF21, MUSTN1, DNMT3B, SLC66A1, ZSCAN2, NPHS1, SACS, DRC7, PLXNA3, LEPR, IGF2R, DIAPH2, PLPPR3, NKD1, PREX2, ROR1, PIK3R1, BNC2, TMEM213, NBEA, PADI4, APCDD1, ENPEP, PLA1A, PWWP3B, PADI1, ZNF804B, CRISPLD1, HOXD9, SEMA5B, TTC21A, STX1A, SH3GL3, RGS10, MLF1, SMO, UST, PLOD1, LAMP5, FAM171A1, SSTR2, TACR3, CDK1, CCN4, MAP4K4, OTOG, GAB3, SUSD5, DSC3, SPIN4, HOXA10, NUSAP1, FN1, KLK7, CHD5, DNALI1, FAM177B, HELLS, GPR173, LPGAT1, NLGN3, STRA6, AGAP2, EPHB1, TTC7A, TMEM212, CHODL, NCS1, CDC20, MRC2, ZNF711, P2RY14, PMEL, WNT6, EDA, LRRC55, KY, NTNG1, CD1E, ZNF423, FKBP14, PI16, PROS1, PAPPA, TREM2, TRAM1L1, FOLR2, SSC4D, SCG5, TTL, MUC4, ABHD8, CCL28, NACAD, TRPM2, ZNF300, TMEM37, PRSS16, PROSER3, SANBR, GPX7, BCHE, ZDHHC2, CD109, STAR, PTGFRN, PP2D1, SHD, WNT16, IBSP, MOXD1, CSRP2, STUM, RNF175, ADCY5, COL7A1, SORCS2, CDK2AP1, IL33, PALD1, COL16A1, MRAS, LCORL, SPAG17, FAT2, PHF21B, KCTD1, HOMER3, SHANK1, LINGO1, BNC1, CIDEA, CBX6, PTH1R, EBF4, CNN2, NRSN2, GAL3ST4, GALNT13, SPEG, WASF3, TMEM26, LHFPL3, PROKR2, KHDRBS3, SLC27A4, KCP, SH3RF3, CD276, ADA2, GFRA1, STEAP2, ARHGEF17, GPR45, DNAJB5, NYNRIN, HIGD1B, ATP6V1B1, NCAPG, MYRF, FLT3, PHF24, B3GNT9, PSD, IL17RD, POU2AF3, RET, ALOX5, SH3KBP1, MAST2, DPY19L1, HOXD11, RANBP17, TRPV3, GRK3, KRT7, DCPH1, IGF2, RARG, RACGAP1, RHBDL3, LRRC17, SBK1, SAMD5, CHST15, PLXNA1, SLCO4C1, CREB3L4, GRID2IP, RAB39B, MPP2, RASSF8, FEZ1, CNTNAP2, TBC1D32, DNAH9, LFNG, EFNB3, PAMR1, TRHDE, SERPINF1, KIAA2012, SYT2, CNTNAP4, NSMF, CNTN1, MAGEE2, CPE, ECM2, APOE, CNIH2, ADAMTS20, PFKM, SEMA3F, MMP23B, CFH, ADAMTS9, LMNTD1, IGSF1, SCARA3, PRKAR2B, VASH1, LOXL1, TFF3, IL36R, PACRG, PTK7, DPEP3, TMEM151B, PLD4, SPIRE1, IL16, PXDN, HOXD3, KIF26B, NCAM2, CALHM2, PLEKHH2, ZNF318, RGS5, GDF6, UBE2E3, CAP2, COL21A1, GNG4, PDE11A, SHISA7, MDGA1, PRMT8, CASR, B4GALNT1, PLEKHG2, SFRP1, CD79B, PLXNC1, HRH1, CRIPTO, NME9, DENND2A, B3GALT1, CPNE5, MAGED1, SAPCD2, ANO5, PTPRS, AK7, PGBD5, CDH6, CFAP46, ADAM22, ASTN2, SCN2A, MEIS3, ZNF385D, ISYNA1, GFRA2, CRABP1, NTN1, ARSI, BCO2, MTA3, FAIM2, KIF19, NCKAP5L, STMN1, KDELR3, TMEM59L, SLC22A15, PLD5, LRRC73, CELF2, MBTPS1, HEYL, PRRX1, MLEC, RBP1, GPR18, CCDC81, SLC28A3, GPRASP3, PLA2R1, MAGEL2, LRFN1, SLC16A2, LGI3, DNAH1, TGFB2, LOXL3, BMP1, FOXL2, SPAG5, SESN3, NPTXR, CLEC2L, C1QTNF2, RNF144A, DTX1, FAM131B, CMTM3, VSIG4, L1CAM, TGFBI, LAMB1, PIEZO2, NAT16, CPNE4, SEMA3D, IKBIP, NHSL2, USP28, NDRG3, ADAMTS10, TMEM132C, SPDEF, SIGLEC11, MMP16, ASRGL1, KBTBD11, SLC29A1, ADAMTS12, LIMCH1, GPR153, PADI6, MMP11, FUOM, ANTXR1, CCNB1, SRSF12, CCDC28B, FGF11, PEG10, NEK2, FAM81B, CLSTN3, CFAP70, RHOBTB1, CA3, STMN2, ABAT, ABCG1, SGO2, NUMBL, MAP4K2, AGTR2, FAM227A, SAMD11, KLK8, KLHL14, PPP2R2C, ST3GAL2, ADAMTS15, EZH2, RCN3, GABRA4, FSTL1, MAP1B, PLAGL1, SRPX, SNAI2, VAT1L, CHN2, BGN, NKAIN1, TEAD2, FAM133A, GNA15, SPARC, COQ10A, FBLN7, FNDC5, SLC26A3, SOX12, CILK1, NAV1, KCNE3, LAMA4, MYH10, THBS2, ESR1, C2CD2, TMPRSS4, DBNDD1, SLC29A4, SPON1, SKP2, CERKL, TLL1, CNTNAP5, CFAP157, ZNF84, PROC, REV3L, VASH2, TUBB, GRIN2D, TMEM107, DRC2, B3GLCT, CCNJL, ZNF157, CNTNAP1, NCAM1, DLGAP1, ALDH18A1, C1QTNF4, WHRN, EFS, MRC1, RASGRP2, DYNC2H1, CR2, GPC3, FREM1, CHST11, LRRN3, MEX3A, COL6A5, GADD45G, TRIL, ADORA3, P2RX5, CIB2, TTC22, IHH, EMID1, SNX7, COL4A5, FSD1, IQGAP2, RIPOR3, LRRTM1, DTNA, KIFC2, FLNC, NR1H3, ZNF362, KRT5, EBI3, TNFRSF18, DACT3, MFAP3L, S1PR2, PRND, TRABD2B, ASPM, SMOC2, HSPB8, ABCD2, CEP170, ASPN, IL11RA, IZUMO1, NUDT7, NLN, CACNA1G, JAM2, ODAD1, TLCD5, DPYSL3, EFNB2, ADD2, MINAR2, EPHB3, CDC45, DACT1, NT5DC2, COL3A1, COL15A1, DAB2, EOGT, DBN1, RECK, CCDC60, TCEAL9, TMEM176A, CHPF, LGI4, HTRA1, TENM3, LOX, HECTD2, HCN1, CTXN1, TCF7, DGKE, SLC9A5, ARHGEF25, CFAP74, SFRP2, ADCY8
Column: 40104_2025_1318_MOESM2_ESM.xlsx-S30-Unnamed_11

Genes (478): RGS2, PPL, SOX13, PTGR3, ARHGAP8, UGCG, HES1, ECE1, NCEH1, F2RL2, TNFRSF4, NHSL3, HOXA4, TAS2R40, DPYSL2, FARP1, KRT18, NEK9, IFIT2, NAMPT, CIDEA, LPGAT1, CEP170B, CASQ1, SPATA18, CLEC2L, MAFF, SDF4, RGS1, TRIB1, SPDYC, SYNE3, DTX4, HIVEP3, SHISAL1, KRT8, ARRDC1, RNLS, MXRA5, MICAL3, MUC1, EPCAM, MITF, UBE2L6, CYTH1, TOP1, CFTR, ADAMTS3, UBE2J1, HNF1A, NENF, COL18A1, XG, CCDC88C, TRIB3, SPSB1, BCR, STN1, AKAP13, MAGEF1, CLSTN1, PPP2R5C, PI15, RIGI, DRC3, RNF114, ZBTB40, PSD4, GRAMD1B, EMX2, SOWAHC, MEF2C, CBX8, APCDD1, ECHDC1, SERTAD2, HERPUD1, TRPV1, DIP2C, GPRC5A, TMEM170B, CNTLN, SRSF3, TMEM252, ARHGEF10, DST, CDC42EP2, RSAD2, XAB2, ST3GAL1, IL6ST, PAK4, KLF6, JMJD1C, HOXB5, EYA2, TMEM94, EHF, LNPEP, PIM3, TMEM210, IFIH1, B4GALNT2, DTNA, HSD11B1, TNFRSF12A, TTC39A, DLL4, AMMECR1, BHLHE40, BAHCC1, SLC25A33, MSR1, HIC1, VWA3B, MALSU1, SLC3A1, RNF19B, ANO4, GRHL2, RBBP8, ADD3, BAIAP2L1, LLGL2, XIRP1, DTX3L, MECOM, LRRC3B, POLR1A, MAN1C1, TRIM66, RPL27A, ANKRD33B, TBC1D30, IRS2, GALNT15, VAV3, BIN1, ST14, PARD3, NIPAL2, IGF1, FUNDC1, PTP4A2, FAM174B, ADAMTS5, XRN2, PCED1B, TNFSF15, GLI2, MAP3K1, YEATS2, SHROOM3, HNF1B, IFI44L, ENDOU, MKNK2, CDC7, SOX17, DBN1, B4GALNT4, SESN1, LAMA5, MXI1, GPRIN3, MCL1, UAP1, NDUFAF6, PROM1, CPN2, SMARCD1, SERTAD1, RBP7, MED9, EPHB2, RFTN2, TAX1BP3, HOXA5, GCH1, HOXB7, CD180, ACOT9, HOXB3, LVRN, OGDH, HERC6, UPB1, ID4, MAP2K6, INSR, PITPNB, CCNJL, UMAD1, JARID2, IL6R, B4GALT5, ALPK3, STARD3NL, SUSD6, SVIL, TMPRSS2, AGAP1, MX1, CUBN, RPS6KA2, TOMM40, CDK14, RNGTT, ST3GAL4, ENPP4, NEDD9, COL4A1, MCFD2, SLC6A4, PML, DDX24, RAP1GAP2, UBA7, SLC4A1AP, PDE4D, STX18, CELF2, MEDAG, ADA2, ABHD5, MYO5C, TRANK1, LAPTM4B, GNG7, FRK, LIPG, EPS8L3, ACTBL2, SLC34A2, OSBPL5, PLXDC1, PTPRF, WNT4, CREBBP, AFAP1, NPC1, THSD4, SLC37A3, PLXDC2, SLC25A13, SAXO2, LAMC2, MTBP, OMP, FBXO34, RNF144B, LGALS3, PFKFB3, COL5A3, CBX5, ANKRD40, MUSK, CAPN2, SMIM13, GXYLT2, ARMC12, PWWP2B, DLX6, EIF2AK2, ENSA, CD82, SAMD4B, NDUFA10, ACP5, PARP9, MUC4, SYBU, SORBS3, AHNAK2, HMG20B, ITM2B, CD9, SLC1A7, TTLL6, FERMT2, KIAA1671, DEGS2, ELL, CEP295NL, IL18BP, IQGAP2, RBBP8NL, CEBPD, SFTA2, APOB, KIDINS220, RGS9, PAX2, SLC71A2, CPEB1, TXN2, HOXB6, B3GALT6, PCSK6, PSD3, LSR, NADK, LY6E, ATP1B3, CAPG, KCNK5, SEMA3F, LCLAT1, MCRIP2, SLC44A3, SORBS2, ATAD1, INSIG1, GALNTL5, BHLHE41, PGM5, TRIM21, IFNE, TRAF3, ANXA2, ATP1B1, CUX1, RPS6KA1, FAM13A, IFI6, FOXS1, CFAP126, CMTR2, TSHZ3, NPVF, CAST, UVRAG, MKLN1, TCF20, CDC42, IRF2BP2, IFIT3, TGFBR3, NCAPH, SMAD7, DHX58, TACC2, ANKRD55, HERC5, PGK1, TRNP1, PRIM2, SLC44A4, MRPL38, SCIMP, GLTP, FKBP5, HTRA3, PBX1, ELF5, RAB11A, TNRC18, CHST3, HDGFL1, TCEA3, DAB2IP, COL13A1, TAF2, LOXL1, MYH9, VIPR2, CREB3L3, NFIB, ZMYND8, CUEDC1, NISCH, SLC25A26, RARRES1, MYPN, WNT5A, SPDEF, KANK1, GORASP1, DLX5, UGDH, SLC6A6, CBLB, TTF2, TNK2, CRIM1, KLHL31, TBK1, TOB1, MRPL33, SQOR, TDRD7, TNFAIP2, CFLAR, PLCL2, FOSL2, LEKR1, AUH, KIRREL1, IDO2, CXXC5, EQTN, RNF183, EBF1, ZBED5, TNFSF10, FHIP1A, SDC4, NUAK1, ANO6, ANAPC4, HOXA3, IRF9, LRRC30, HOXB8, SFXN1, DPT, LAG3, RERE, PAX8, ERP29, NAV1, TMEM44, MYOM3, DENND2B, STXBP1, HOMER2, CFAP91, SCAF8, SULF2, HID1, HOXA2, RNF213, HIP1R, CYSTM1, EPSTI1, TPD52L1, LPCAT3, SAXO1, CASZ1, CD47, RAD51AP2, PPP1R14D, SLC28A3, SLC30A4, MET, ATP6V1E2, ITGA5, CTSV, PRR15, PDK4, CACNA1D, NRIP1, ZNF536, SLC25A37, CRK, MCOLN2, MRTFA, WWP2, ALDH1A2, HEY1, TSC22D3, C8A, SWAP70, PLA2G2C, DRC11, DOCK5, SUCO, ZEB2, KCNE4, TRAF1, ACOT11, TRPC1, SIAH2, TFRC, PRKAG2, TRIOBP, EGFR, BZW1
Column: 40104_2025_1318_MOESM2_ESM.xlsx-S30-Unnamed_12

Genes (148): CDC42EP2, CXXC5, ATAD1, RNF213, HOXB5, CYSTM1, SLC3A1, LRRC30, PDK4, IFI6, HNF1A, KCNK5, PIM3, CUX1, ADAMTS3, SEMA3F, RNF114, DHX58, TTF2, ARMC12, TRIM21, SQOR, IGF1, UAP1, CFLAR, SHROOM3, DRC11, FKBP5, ADA2, SFXN1, CEP295NL, LOXL1, CASZ1, BHLHE41, SAXO2, HIP1R, SERTAD1, MAFF, LY6E, TMEM252, HERC6, GPRIN3, RNF19B, IFIH1, TRIOBP, IRS2, ALDH1A2, COL5A3, RGS2, UGCG, PARP9, TRAF1, VIPR2, TFRC, SCIMP, GXYLT2, IL18BP, HNF1B, EPSTI1, RBBP8NL, SUSD6, CIDEA, FAM13A, TNFAIP2, IRF9, SULF2, IL6R, LNPEP, UBE2L6, CD9, INSIG1, TDRD7, UBA7, MEDAG, CMTR2, UPB1, ANXA2, SLC28A3, PAX8, ENPP4, CELF2, SDC4, FOXS1, LSR, IFIT2, RSAD2, CEBPD, CLEC2L, RIGI, GRHL2, IFIT3, FAM174B, UMAD1, NPC1, CTSV, SLC44A4, TRANK1, XRN2, PGK1, FOSL2, TNFSF10, LPGAT1, SLC25A33, TTLL6, MX1, FUNDC1, EPCAM, DTNA, DST, SOX17, NAV1, HERC5, DTX3L, TNFSF15, PSD4, PPL, MCL1, DBN1, IFNE, ANO4, DOCK5, TCEA3, FHIP1A, TSHZ3, NAMPT, MET, IL6ST, KCNE4, CRIM1, CAPG, PGM5, CCNJL, PROM1, EIF2AK2, LAG3, IFI44L, APCDD1, IQGAP2, GALNT15, PML, SPDEF, PRR15, TRIB3, KLF6, CFAP91, RGS1, ACP5, MUC4
Column: 40104_2025_1318_MOESM2_ESM.xlsx-S30-Unnamed_13

Genes (114): IRF9, FOSL2, CASZ1, CMTR2, FAM13A, IRS2, SQOR, UAP1, LY6E, HOXB5, SFXN1, KCNE4, TRANK1, KLF6, SLC3A1, LNPEP, IFIH1, DTX3L, SOX17, CRIM1, FKBP5, RSAD2, LAG3, RNF213, HNF1A, TNFAIP2, MET, PSD4, ATAD1, IFI44L, RGS2, EIF2AK2, DHX58, SUSD6, IFIT2, IL18BP, TRIB3, IFIT3, PIM3, CYSTM1, FHIP1A, SHROOM3, KCNK5, ACP5, UPB1, SCIMP, SLC44A4, ENPP4, SLC25A33, TCEA3, HERC6, CAPG, FUNDC1, SULF2, EPCAM, TFRC, CD9, UBE2L6, GALNT15, SDC4, MAFF, RNF19B, TRIOBP, TRAF1, IL6R, PDK4, MCL1, PAX8, PGK1, CUX1, DOCK5, PARP9, TNFSF10, TTLL6, IL6ST, ADAMTS3, CEP295NL, VIPR2, TRIM21, EPSTI1, TDRD7, UGCG, CTSV, LSR, MEDAG, PPL, CEBPD, TTF2, SERTAD1, CFLAR, HERC5, MX1, NPC1, RNF114, HNF1B, CDC42EP2, IFI6, TNFSF15, HIP1R, RGS1, UMAD1, LRRC30, GRHL2, PML, BHLHE41, IFNE, FAM174B, INSIG1, FOXS1, UBA7, ARMC12, NAMPT, RIGI, XRN2
Column: 40104_2025_1318_MOESM2_ESM.xlsx-S30-Unnamed_14; 40104_2025_1318_MOESM2_ESM.xlsx-S33-Unnamed_4

Genes (34): COL5A3, ALDH1A2, ANO4, LPGAT1, CCNJL, PROM1, TSHZ3, MUC4, SAXO2, GPRIN3, APCDD1, PGM5, IGF1, IQGAP2, CFAP91, CXXC5, DTNA, LOXL1, TMEM252, DBN1, CLEC2L, SLC28A3, DST, DRC11, CELF2, ADA2, SPDEF, CIDEA, NAV1, SEMA3F, RBBP8NL, ANXA2, GXYLT2, PRR15
Column: 40104_2025_1318_MOESM2_ESM.xlsx-S30-Unnamed_15; 40104_2025_1318_MOESM2_ESM.xlsx-S33-Unnamed_10

Genes (17): RSAD2, SDC4, CYSTM1, IFI6, KLF6, MCL1, SUSD6, CUX1, RNF114, CEBPD, PML, IL6R, MEDAG, DHX58, CEP295NL, MAFF, FOSL2
Column: 40104_2025_1318_MOESM2_ESM.xlsx-S33-Unnamed_5

Genes (5): NAV1, LOXL1, DST, CELF2, CXXC5
Column: 40104_2025_1318_MOESM2_ESM.xlsx-S33-Unnamed_11

Paper: PMC12784515 (part 7 of 7)
